Paper: PMC6911337
Source: Rummagene, which extracts columns of genes from supplementary tables. Genes are given as human symbols even where the study used another organism, and not in the table's order.

Column: cmar-11-10327.nxml--Targets
Caption: level of pro-apoptotic protein or decreasing the expression of anti-apoptotic protein in most situations **Table 3**  miR-199a and Apoptosis–METMLK3mTORFZD7HIF-1αEVLSOCS7
Genes (5): EVL, FZD7, MAP3K11, MET, SOCS7
